Paper: PMC8059806 (part 18 of 52)
Gene lists read by software from the paper's tables and supplementary files (Rummagene). Names were converted to human gene symbols, whatever the organism studied; row order is not kept.

Column: pone.0249406.s001.xlsx-2284e-Unnamed_2
Genes (1887): AARD, AARSD1, AASS, ABCD3, ABHD14B, ABHD17B, ABHD17C, ABI3BP, ABR, ACAA2, ACADM, ACER3, ACMSD, ACOT11, ACSL1, ACSM3, ACTR1A, ACTR2, ACTR6, ACTR8, ACVR2A, ADAM19, ADAM8, ADAMTS6, ADCK1, ADCY6, ADCY7, ADCYAP1, ADGRL2, ADGRL4, ADIPOQ, ADORA2B, ADRB3, ADSS2, AFG2A, AGGF1, AGO2, AGO4, AGPAT5, AHCTF1, AHCYL1, AK5, AK9, AKAP4, AKIRIN1, AKIRIN2, AKR1C3, ALDH5A1, ALG10, ALG11, ALKBH1, ALKBH8, ALPK2, ALS2, AMIGO1, AMN1, ANAPC13, ANAPC16, ANGPTL4, ANKFY1, ANKH, ANKMY2, ANKRD13C, ANKRD27, ANKRD40, ANKRD46, ANKRD49, ANKRD6, ANKRD65, ANKS4B, ANOS1, ANTXR2, ANXA5, AOC3, AP1G1, AP1G2, AP1S3, AP3B1, AP3D1, AP3M1, AP3M2, APC, APEX1, APLNR, APOBR, APOL3, APOLD1, APP, APPL1, AQP4, AQP5, ARF6, ARFGEF1, ARFIP1, ARG1, ARHGAP18, ARHGAP30, ARHGEF3, ARHGEF6, ARIH1, ARL5B, ARL6, ARLN, ARMC1, ARMC8, ARMC9, ARMCX3, ARPC1B, ARPP21, ARRDC3, ART1, ASAP1, ASAP2, ASB11, ASB16, ASB3, ASCL2, ASH1L, ASPH, ASPN, ATF1, ATG13, ATG14, ATG4D, ATG9A, ATL1, ATOH1, ATP1B4, ATP2A2, ATP2B1, ATP2C1, ATP6V0A1, ATP6V1C1, ATP6V1C2, ATP6V1E2, ATP8B1, ATXN7L3B, AZIN1, B3GNT2, B3GNT3, B3GNT5, B4GALT1, B4GALT3, B4GALT4, B4GALT7, BACE2, BAG2, BAG3, BBOX1, BCDIN3D, BCL7B, BDH2, BDNF, BEND5, BET1, BET1L, BFAR, BHLHE40, BICC1, BIRC3, BLNK, BLOC1S4, BLOC1S5, BLOC1S6, BNIP1, BNIP3L, BOD1, BOD1L1, BORCS5, BPI, BPNT2, BPTF, BRD3, BRD7, BRMS1L, BTAF1, BTBD8, BTC, BTG1, C1QTNF1, C1QTNF6, C2CD5, C3orf52, C5orf63, C7, CA2, CA5B, CACHD1, CACNG6, CALCR, CALCRL, CALHM2, CALHM4, CAMK1, CAMSAP1, CAPN8, CAPNS1, CAPZA1, CAPZA2, CASP3, CASP8, CASQ1, CASQ2, CASR, CAST, CAV1, CAVIN2, CAVIN4, CBLN1, CCDC117, CCDC12, CCDC127, CCDC14, CCDC3, CCDC43, CCDC51, CCDC77, CCDC85C, CCDC90B, CCDC91, CCDC9B, CCKAR, CCL2, CCL5, CCNB1IP1, CCNB2, CCNDBP1, CCNG2, CCNL2, CCNT1, CCNT2, CCR1, CCR4, CD177, CD1A, CD200R1, CD22, CD274, CD300LG, CD33, CD46, CD47, CD58, CD7, CD83, CD8A, CD93, CDC25B, CDC25C, CDC40, CDC42SE1, CDC42SE2, CDC73, CDCA7, CDCA8, CDH11, CDK11B, CDKL2, CDNF, CDS2, CDYL, CEACAM1, CELF1, CEMIP2, CENPI, CENPM, CENPQ, CEP112, CEP20, CEP57L1, CEP97, CERS2, CETN2, CFAP20DC, CFTR, CGGBP1, CHAC2, CHADL, CHD1, CHD2, CHIC2, CHMP3, CHMP7, CHODL, CHORDC1, CHP2, CHRNA1, CHRNA4, CHTF8, CILK1, CISH, CITED2, CLCC1, CLDN1, CLDN10, CLDN12, CLDN15, CLDN2, CLDN8, CLDND1, CLEC14A, CLEC1B, CLIC2, CLMP, CLU, CMBL, CMC1, CMTR1, CNEP1R1, CNGA2, CNGA3, CNIH1, CNNM2, CNOT1, CNOT2, CNOT9, CNPY2, CNRIP1, COBL, COIL, COL11A1, COL2A1, COL3A1, COL5A3, COL8A1, COMMD10, COMMD8, COP1, COPS7B, COPZ1, COQ10A, COQ6, COQ9, CORO1C, COX20, COX5A, COX6C, COX7C, COXFA4, CPE, CPEB3, CPEB4, CPM, CPPED1, CPS1, CPSF2, CPSF6, CRADD, CREB3L2, CREBBP, CREBL2, CREBZF, CREG1, CREM, CRISP3, CRISPLD1, CRISPLD2, CRK, CRP, CRPPA, CS, CSAD, CSE1L, CSK, CSNK1D, CSNK1G3, CSPP1, CSTF2, CTBP2, CTCF, CTCFL, CTDSP2, CTDSPL, CTNNB1, CTNS, CTSL, CUBN, CUL4B, CUTC, CUX2, CWC25, CWF19L1, CWF19L2, CXADR, CXCL13, CXCL2, CXCL8, CYB5A, CYB5R1, CYBB, CYCS, CYP19A1, CYP2B6, CYREN, CYSLTR2, CYTIP, D2HGDH, DAB2, DAGLB, DBF4, DBNL, DBT, DCAF11, DCAF12, DCLK1, DCLRE1A, DCP1A, DCTN2, DDIT4, DDIT4L, DDN, DDX19A, DDX28, DDX3X, DDX3Y, DDX56, DDX6, DEK, DENND4C, DENR, DFFB, DGKA, DGKI, DHX35, DIMT1, DLL4, DLX3, DMWD, DNAJA2, DNAJB1, DNAJB13, DNAJB9, DNAJC12, DNAJC13, DNAJC18, DNAJC21, DNAJC27, DNAJC5, DNAJC5B, DNAJC6, DNASE1L2, DNM1L, DOCK11, DOCK8, DOHH, DOLPP1, DPH3, DPH5, DPH6, DPP10, DPYD, DPYSL2, DR1, DSC1, DSG1, DSG2, DSG3, DSP, DTNA, DTNB, DTWD1, DUS4L, DUSP1, DUSP14, DUSP19, DYDC2, DYNC1LI2, DYNLL2, DYNLT2B, DYNLT3, EAPP, EBAG9, ECHDC1, ECSCR, EDEM1, EDIL3, EDNRA, EEF1E1, EFNA1, EGLN3, EHD4, EI24, EID1, EIF1AD, EIF2A, EIF2AK1, EIF2AK3, EIF2B5, EIF4A2, EIF4A3, EIF4H, EIF5, ELAC1, ELAVL4, ELK1, ELK3, ELMOD1, ELMOD2, ELOC, ELP3, EML5, ENDOD1, ENDOG, ENDOV, ENPP4, ENSA, ENTPD5, EPAS1, EPB41L5, EPCAM, EPHB1, EPHX3, EPHX4, EPM2A, ERBIN, ERG, ERLIN1, ERLIN2, ERP27, ERRFI1, ESCO1, ESCO2, ESD, ESM1, ESRP1, ETFRF1, ETNPPL, EVI2A, EXO5, EXOC3, EXOC5, EXOC6, EXTL1, EZH2, FAABTP, FABP1, FABP5, FAM110A, FAM124B, FAM13C, FAM151B, FAM161B, FAM167A, FAM168B, FAM184B, FAM228B, FAM53C, FANCI, FANK1, FAR1, FAR2, FASLG, FASTKD3, FBXL15, FBXL20, FBXO25, FBXO28, FBXO47, FBXO7, FBXW11, FCHSD1, FCRL1, FEM1C, FEN1, FEZ2, FGD1, FGD2, FGF13, FGFBP1, FGFR2, FH, FHL3, FIBIN, FITM2, FKBP14, FKBP1A, FKBP3, FKBP5, FKRP, FLCN, FLNB, FLRT3, FLYWCH2, FMO2, FMOD, FNBP1L, FNDC5, FNTA, FOLH1, FOS, FOSL2, FOXO4, FOXP1, FPGT, FRMD6, FRYL, FRZB, FTSJ1, FUBP3, FUT5, FXYD6, FYB2, FZD3, G0S2, G3BP2, G6PC1, GAB1, GAB3, GABRA4, GABRA5, GABRB3, GADD45B, GADL1, GALM, GALNT1, GALNT6, GAN, GAPT, GATA2, GATB, GCA, GCDH, GCH1, GCNT2, GDAP1, GDAP1L1, GDAP2, GDPD2, GGCX, GHITM, GIMAP1, GIMAP5, GIN1, GINS3, GINS4, GJA1, GJB6, GKAP1, GLB1L3, GLS, GMCL1, GMFG, GMPPA, GNAI1, GNAL, GNB5, GNG4, GNGT2, GNPDA1, GNPTAB, GNRHR, GNS, GOLGA5, GOLIM4, GOLM2, GOLT1A, GOSR2, GPAM, GPANK1, GPATCH2, GPBP1, GPM6B, GPN1, GPN2, GPN3, GPR183, GPR6, GPRASP2, GPX7, GRAP, GRAP2, GRB10, GRHL1, GRIA2, GRK4, GRK7, GRM7, GSG1L, GSKIP, GTF2A1, GTF2B, GTF2H5, GTF3C6, GTPBP4, GUCA1B, GUCY2F, GZF1, H1-3, H2BC21, HABP4, HACE1, HAL, HAPLN1, HARS2, HAUS2, HAX1, HBS1L, HDDC2, HDGFL1, HEBP2, HECW1, HEPACAM, HES2, HES5, HHEX, HIF3A, HLA-DMB, HLCS, HMBS, HMG20A, HMGN4, HMGXB4, HMOX1, HNF1B, HNF4G, HNRNPA1, HNRNPDL, HNRNPH3, HNRNPLL, HNRNPUL1, HOMER1, HOMER2, HOXA4, HOXA9, HOXB3, HOXC4, HPCAL4, HRAS, HRC, HSD17B11, HSDL1, HSPA12B, HSPA13, HSPB6, HSPB8, HSPD1, HTATIP2, HYKK, HYLS1, ID2, ID3, IDI1, IER3IP1, IFIT5, IFNAR1, IFT22, IFT88, IGF2BP3, IKBKG, IKZF5, IL12RB2, IL1A, IL1B, IL6R, ILDR2, ILF2, ILK, IMPA1, INA, ING2, INSIG1, INSL3, INTS6, IPMK, IPO5, IQCK, IQGAP1, IRAG1, ISL1, ISLR, ISM1, ITCH, ITFG1, ITGA3, ITGA8, ITGB1BP1, ITGB2, ITGB5, ITK, ITM2C, ITPKA, IVD, IZUMO3, JAGN1, JAK1, JAK3, JARID2, JPT1, JUP, KANSL2, KATNB1, KBTBD2, KBTBD4, KCNA2, KCNB1, KCNE4, KCNE5, KCNJ10, KCNJ15, KCNJ2, KCNMB1, KCNN4, KCNQ4, KCTD18, KCTD20, KCTD4, KCTD5, KCTD7, KCTD9, KDELR3, KDM4A, KDR, KHDC4, KIAA1143, KIF11, KIF23, KIT, KLF10, KLF11, KLF15, KLF5, KLF7, KLF9, KLHDC1, KLHL27, KLHL28, KLHL33, KLHL7, KLK10, KMT5A, KRAS, KRT27, KRT82, KRTAP1-1, KRTAP12-2, L1CAM, LAMA1, LANCL1, LARS2, LBH, LCORL, LENEP, LHFPL2, LHFPL4, LHX8, LIAS, LIMA1, LIPA, LMAN2, LMBRD1, LMBRD2, LOXL4, LPO, LRATD2, LRFN5, LRP12, LRRC10, LRRC25, LRRC47, LRRC51, LRRC71, LRRTM3, LSM5, LTBR, LY6G5B, LYG2, LYPD6B, LYPLA1, LYRM4, LZTS3, MAB21L1, MACO1, MADD, MAGI3, MAL2, MALL, MAN2A1, MANBA, MAOA, MAP1LC3A, MAP1LC3C, MAP2K1, MAP2K6, MAP3K13, MAP3K5, MAP3K7, MAP4K3, MAP6D1, MAPK10, MAPK12, MAPK14, MAPK8, MARCHF3, MARCHF8, MARK1, MARVELD3, MAT1A, MBL2, MCAM, MCL1, MCM2, MCM3, MCM8, MDM4, MED13L, MED17, MED31, MED6, MED9, MEF2A, MEIS1, MEIS2, MEOX1, MEOX2, MEST, MET, MFAP3, MFNG, MFSD6, MGARP, MIA3, MICALL1, MID1, MIEF1, MIER1, MIPOL1, MKRN1, MLYCD, MMP16, MMP19, MMP27, MOB1A, MOB3A, MOB3C, MOB4, MOCS1, MOCS3, MOSPD1, MPHOSPH6, MPHOSPH9, MPP7, MPST, MPZL2, MPZL3, MRAS, MRPL34, MRPL36, MRPL53, MRPS21, MRPS23, MRPS27, MRPS33, MRPS9, MRS2, MSANTD4, MSC, MSMO1, MSTN, MTA1, MTARC2, MTF1, MTFR1L, MTFR2, MTHFD2L, MTMR10, MTMR2, MTMR3, MTMR4, MTSS1, MTTP, MTUS2, MUSK, MXI1, MYB, MYBPC1, MYD88, MYLIP, MYNN, MYO5B, MYOZ3, MZT1, N4BP2L1, NAA15, NAA20, NAB1, NAGA, NAIF1, NAP1L5, NAPB, NAPG, NAT1, NAT10, NAT14, NCAN, NCBP1, NCDN, NCEH1, NCF2, NCK2, NCKIPSD, NCOA4, NDEL1, NDRG1, NDRG3, NDRG4, NDUFA8, NDUFAF4, NDUFB5, NDUFC2, NECAP2, NECTIN4, NEK6, NELFCD, NELL2, NET1, NEU1, NEU3, NFKBID, NFKBIE, NFKBIZ, NFS1, NGFR, NHERF4, NIPSNAP1, NIPSNAP2, NIPSNAP3A, NKAPL, NKX2-1, NMT1, NMT2, NOA1, NOD2, NOL10, NOL4, NONO, NOP10, NPHP1, NPHP4, NPL, NPM3, NPY1R, NR2E1, NR2F2, NRAS, NRBP2, NRIP3, NRROS, NSG2, NSL1, NSMAF, NSMCE3, NSUN3, NT5C2, NTN4, NTRK2, NTS, NUAK2, NUCKS1, NUDC, NUDT12, NUDT16, NUDT17, NUDT2, NUDT3, NUDT4, NUDT9, NUF2, NUP214, NUP58, NUP88, NXN, NXPE4, NXT2, OAZ2, OBI1, OCLN, OGFOD1, OGFOD2, OGT, OMA1, OMG, OPA3, ORC5, ORMDL1, OSBPL11, OSBPL8, OSTN, OTUB2, OTUD4, OXTR, P2RY10, P2RY13, P3H3, PAAF1, PABIR1, PAG1, PANK2, PAPOLG, PAPSS1, PAQR3, PAQR8, PARD6G, PARG, PARP11, PARP12, PARP4, PARP8, PATZ1, PAXBP1, PBX4, PCBD1, PCCB, PCDH12, PCDHA13, PCDHGC3, PCGF2, PCMTD1, PCNP, PDCL, PDCL3, PDE1A, PDE4B, PDE4DIP, PDE5A, PDGFRA, PDGFRL, PDHX, PDIA6, PDK4, PDYN, PEAR1, PEBP1, PECAM1, PEG10, PELI1, PERP, PEX12, PEX13, PEX19, PEX26, PFDN1, PFKFB1, PFKFB3, PFN2, PGAM5, PGAP3, PGAP4, PGD, PGM2, PGM2L1, PGPEP1, PGRMC1, PGS1, PHACTR1, PHAX, PHF20, PHF23, PI15, PI16, PIGB, PIGK, PIGL, PIGN, PIGS, PIGX, PIGY, PIK3CG, PIK3R2, PIP5K1A, PISD, PITPNB, PKD2, PLA2G12A, PLA2G4F, PLAT, PLB1, PLCE1, PLCG2, PLCL2, PLCXD3, PLEKHA4, PLEKHF2, PLEKHO2, PLIN1, PLK2, PLLP, PLN, PLPBP, PLRG1, PLSCR4, PMF1, PNKD, PNMA1, PNMA8A, PNRC2, POC1B, POFUT3, POGZ, POLD3, POLDIP3, POLE4, POLR3A, POLR3B, POLR3K, POMK, PON3, POU2AF1, POU6F2, PPARGC1A, PPFIA1, PPIL4, PPIP5K2, PPM1A, PPM1D, PPM1G, PPM1K, PPP1CB, PPP1CC, PPP1R3C, PPP1R8, PPP2CA, PPP2R3A, PPP2R5C, PPP3R1, PPP4R3B, PPP6R3, PPT2, PRAF2, PRAME, PRCP, PREB, PRELID2, PRICKLE1, PRIMA1, PRKACB, PRKAG3, PRKCQ, PRKDC, PRMT8, PRNP, PRPF38A, PRPF4, PRPS1, PRR15L, PRR3, PRRG4, PRRT1, PRSS8, PRUNE2, PSAP, PSAT1, PSEN1, PSMB11, PSMB4, PSMD6, PSMD9, PSTPIP2, PTAFR, PTCH2, PTGER2, PTGIS, PTGS2, PTK2, PTPN11, PTPN18, PTPN7, PTPRH, PTTG1IP, PUM1, PUS7L, PUSL1, QKI, QPCT, QRSL1, RAB11FIP5, RAB15, RAB19, RAB24, RAB28, RAB29, RAB2A, RAB2B, RAB33B, RAB35, RAB37, RAB3A, RAB3GAP2, RAB40C, RAB4A, RAB6B, RAB7B, RAB8B, RABEP1, RABGAP1L, RABGEF1, RAD1, RAD21, RAD51AP1, RAG2, RALB, RALGAPA1, RALGAPB, RAMP3, RANBP10, RANBP9, RAP2A, RAP2B, RASA1, RASEF, RASGRP3, RASSF5, RB1, RB1CC1, RBBP4, RBBP9, RBL2, RBM11, RBM34, RBM43, RBX1, RCBTB2, RCE1, RCHY1, RCN3, RDX, REEP3, RFC2, RFC5, RFK, RFX2, RFX7, RGR, RGS16, RGS2, RGS8, RHBDD1, RHOF, RHOH, RHOJ, RHPN2, RIC3, RICTOR, RILPL2, RIMS2, RIPK4, RIT1, RLIM, RMDN3, RMI2, RMND1, RMND5B, RNF111, RNF122, RNF13, RNF135, RNF14, RNF144B, RNF145, RNF157, RNF183, RNF185, RNF19A, RNF2, RNF34, RNF38, RNF5, RNF6, RNMT, ROBO2, RPA3, RPAP2, RPAP3, RPE65, RPH3A, RPH3AL, RPL15, RPL31, RPL38, RPP14, RPS6KL1, RRM2, RRN3, RRP15, RRP36, RRP8, RSAD2, RSPO1, RSPRY1, RSRC1, RSRP1, RTN4, RUBCNL, RUMY1, RUNDC3B, RWDD1, SACK1D, SACM1L, SAP130, SAP18, SARM1, SARNP, SART1, SCAMP2, SCAMP5, SCARA5, SCEL, SCG2, SCG3, SCN4B, SCOC, SCPEP1, SCRN1, SCYL3, SDC1, SDC2, SDCBP, SDR9C7, SDS, SDSL, SEC14L1, SEC23A, SEC24A, SEC31B, SEH1L, SELENOI, SELENON, SELPLG, SEMA4F, SENP2, SENP5, SEPTIN3, SERBP1, SERINC3, SERP1, SERPINB2, SERPINB5, SETD6, SETD9, SETMAR, SF3B1, SFRP1, SGCB, SGO1, SGPP1, SGSM1, SH2B3, SH2D2A, SH2D4B, SH3D19, SHE, SHOC2, SHTN1, SIDT1, SIGLEC10, SIK2, SIRPA, SIRT1, SIRT6, SIX6, SKAP2, SKP1, SLA, SLAMF1, SLC10A7, SLC11A2, SLC12A6, SLC13A4, SLC15A4, SLC16A12, SLC17A1, SLC17A7, SLC18A2, SLC1A1, SLC25A14, SLC25A22, SLC25A24, SLC25A25, SLC25A29, SLC25A30, SLC25A32, SLC25A34, SLC25A44, SLC25A48, SLC25A51, SLC26A4, SLC2A12, SLC2A2, SLC2A3, SLC31A2, SLC35A2, SLC35A3, SLC35A5, SLC35F5, SLC37A2, SLC37A3, SLC38A2, SLC38A7, SLC39A14, SLC43A3, SLC46A1, SLC46A2, SLC48A1, SLC4A7, SLC51B, SLC52A3, SLC5A12, SLC66A3, SLC6A1, SLC6A14, SLC6A9, SLC71A1, SLC71A2, SLC7A6, SLC7A7, SLC7A9, SLC9A1, SLC9A6, SLCO1A2, SLCO2B1, SLMAP, SMAD1, SMAD5, SMAGP, SMG5, SMG7, SMG8, SMPDL3B, SMTNL2, SNAI2, SNAP23, SNN, SNRPB2, SNRPD3, SNRPF, SNU13, SNX10, SNX12, SNX15, SNX16, SNX20, SNX25, SNX27, SOBP, SOCS2, SORBS2, SORL1, SOSTDC1, SOX6, SP140L, SPAG11B, SPATA19, SPATA2, SPATA7, SPDL1, SPG21, SPICE1, SPIDR, SPIN1, SPN, SPOCK2, SPR, SPRED1, SPRY1, SPSB3, SPTBN1, SPTSSA, SPTY2D1, SRD5A1, SRP68, SRSF1, SRSF2, SRSF6, SRSF9, SSB, SSBP2, SSR1, SSR2, SSU72, ST14, ST3GAL6, ST6GALNAC2, ST6GALNAC5, ST7, ST8SIA4, STARD7, STATH, STC1, STIM1, STK17B, STK25, STK35, STK38L, STK4, STK40, STMN3, STOML2, STON1, STRAP, STRN3, STX12, STX17, STXBP1, SUMF1, SUPT7L, SV2B, SVOP, SWAP70, SYAP1, SYCP3, SYNDIG1L, SYNE1, SYNM, SYNPR, SYP, TADA1, TADA2A, TAF13, TAF8, TAGAP, TAL1, TARS1, TAT, TATDN3, TBC1D1, TBC1D14, TBC1D17, TBC1D19, TBC1D20, TBC1D4, TBX19, TCEAL1, TCF12, TCHP, TCP11, TCP11L2, TDG, TDP2, TECTB, TENT4A, TENT5D, TERF2, TEX261, TEX264, TFAP2A, TFAP2C, TFB1M, TFDP2, TFF1, TGDS, TGFB2, TGFBR1, TGOLN2, THAP11, THAP5, THAP6, THAP8, THG1L, THOC7, THUMPD2, TICAM2, TIMCC, TIMM13, TIPE1, TIPIN, TKFC, TKTL2, TLCD5, TLK1, TLK2, TLR2, TM4SF1, TM6SF1, TM7SF3, TM9SF4, TMBIM1, TMC6, TMED10, TMED5, TMEM126B, TMEM139, TMEM140, TMEM144, TMEM14A, TMEM14C, TMEM150A, TMEM158, TMEM161A, TMEM167A, TMEM167B, TMEM17, TMEM182, TMEM185A, TMEM213, TMEM215, TMEM220, TMEM231, TMEM237, TMEM260, TMEM35A, TMEM41B, TMEM45B, TMEM50A, TMEM50B, TMEM68, TMEM88, TMEM9B, TMOD1, TMOD2, TMT1A, TMTC1, TMX1, TMX3, TNF, TNFRSF1A, TNFRSF21, TNFSF18, TNFSF8, TNK1, TNNC1, TNPO3, TNS4, TOB2, TOM1, TOMM22, TOMM34, TOMM70, TOR1AIP2, TPD52, TRAPPC11, TRAPPC6B, TRARG1, TRIM10, TRIM11, TRIM2, TRIM21, TRIM44, TRIM46, TRIM9, TRIT1, TRMT13, TRMT5, TRPM2, TRPM6, TSC22D1, TSG101, TSLIG3A, TSPAN2, TSSK1B, TTC19, TTC21B, TTC3, TTC4, TTC7B, TTC9C, TTLL11, TUBAL3, TULP3, TUT4, TWSG1, TXNDC15, TYK2, UAP1, UBA1, UBA5, UBA6, UBAP2L, UBD, UBE2F, UBE2G1, UBE2O, UBE2V1, UBE2W, UBE3A, UBIAD1, UBP1, UBR2, UBR5, UBR7, UGP2, ULK1, UNC13B, UNG, UNK, UPK1B, UQCC1, UQCC2, URGCP, USH1C, USH2A, USP22, USP28, USP38, USP46, USP48, UTP15, UTP20, UTP4, VAMP1, VAMP3, VAV3, VCAM1, VCL, VEGFD, VEZF1, VIP, VMA12, VMA21, VMAC, VPS26C, VPS33A, VPS36, VPS37A, VPS45, VRK3, VSIG1, VSX1, VTA1, VTI1B, WASF3, WASHC3, WASL, WDFY2, WDFY4, WDR26, WDR3, WDR43, WDR44, WDR59, WDR75, WEE1, WIF1, WIPF1, WIPI2, XBP1, XPO7, XRCC2, XRN2, YARS2, YBX2, YEATS2, YES1, YIPF5, YIPF6, YPEL5, YRDC, YTHDF3, ZAP70, ZAR1L, ZBTB21, ZBTB43, ZBTB6, ZBTB7C, ZBTB8A, ZBTB9, ZC3H10, ZC3HAV1, ZCCHC3, ZCCHC9, ZDHHC17, ZFAND1, ZFAND2B, ZFC3H1, ZFP3, ZHX1, ZMIZ2, ZMYM6, ZMYND11, ZNF133, ZNF148, ZNF177, ZNF184, ZNF200, ZNF266, ZNF292, ZNF3, ZNF391, ZNF410, ZNF45, ZNF502, ZNF521, ZNF554, ZNF567, ZNF706, ZNF75A, ZWINT, ZZEF1, ZZZ3
